Paper: PMC10061507
Gene lists read by software from the paper's tables and supplementary files (Rummagene). Names were converted to human gene symbols, whatever the organism studied; row order is not kept.

Column: ao2c07324.nxml--genes
Caption: using the 2–ΔΔCt method. The sequence of primers used for RT-PCR is shown in **Table 1**  Primers Used in RT-PCRCOL1A1TNF-αIL-8IL-6IL-1βMMP-1MMP-3COX-2GAPDH
Genes (5): COL1A1, GAPDH, IL6, MMP3, PTGS2
